Source: Rummagene, which extracts columns of genes from supplementary tables. Genes are given as human symbols even where the study used another organism, and not in the table's order.

Genes (24): FBXO10 CHERP MYCN CLDN10 ADRM1 HACE1 ARHGAP17 IVD RASA2 GTF2I ADD1 ITPR1 SCP2 TMPRSS3 CAMK2B KIF17 EFTUD2 AMACR ARHGAP21 AMER3 USP9X IL32 OR5K4 MANBAL
Column: main.nxml--Gene
Caption: We assessed de novo protein-coding variants for pathogenicity using the ACMG criteria38 (**Table 4**)  De novo LGD variants. LGD are likely gene disruptingCAMK2BGTF2IAMER3EFTUD2ARHGAP21ARHGAP17MYCNUSP9XADRM1ADD1FBXO10CHERPIL32RASA2AMACRHACE1MANBALCLDN10IVDOR5K4TMPRSS3ITPR1KIF17SCP2

Genes (266): MANBAL TPTE FABP7 AMACR ZNF609 CFAP418 TRIM27 NEK5 ITPR1 RAPGEF3 LIMS1 THOP1 GRIP1 APBA1 PRMT7 TLR9 AMER3 CHERP AGBL3 C1QTNF2 DDX11 TBX19 HRCT1 TEX35 FAM229B IMPG1 HNRNPH2 CUL7 SLC27A5 SUSD3 PTPRQ OR1Q1 ALG10B ITSN1 ERCC1 SETD1A FRS2 KCND3 BFAR PAWR KDM4B FBXO10 TSHR RAB3GAP2 IRF8 MAPK4 NCOA2 THBD DCLRE1A LRP2 ST14 CDK4 MPI TOMM40 NPHP4 USP54 HGSNAT ABCC3 BCLAF1 HAUS5 PPP5C SFI1 MAGI3 SLC75A1 KIF17 GALK1 NTMT2 USP9X MYCN HMGCLL1 CLOCK DIP2C PEX2 TAF1B SPEG POLR1A RASAL2 NOP14 CDK14 COMTD1 PYGO1 TMPRSS3 SLC4A10 BANF1 CACNA2D4 KRTAP10-11 MTCL1 PIPOX CLDN10 PYHIN1 EEF1A2 SIRT6 CCDC50 CPNE6 ABRA AOAH CFAP57 PRCD HSPG2 TUBGCP5 MED13L KMT2D CELSR2 AP1G2 CHTF8 EFTUD2 MYT1L PHACTR2 DNAH1 ITGB4 SHLD2 CSTF2T ADRM1 ARSI TAF4 SLC30A4 CCDC88C NDUFS6 SCP2 ADD1 OTOF GOLGA1 SLFN13 MLIP LAMA1 KRT83 ADGRA1 EME1 CD8B FHDC1 TRIP4 APOB HACE1 GTF2I DISP1 INTS11 DPP10 NBPF12 TFEB SLITRK3 MAML1 DGKZ AMBP PRELP GPHRB GART ERCC2 OR52B6 GSE1 FLII VSIR IL32 DMBT1 ZDHHC8 PCNT PRCP OTUB2 PPFIA2 CHMP7 EIPR1 ZBTB21 IVD ARAF OR5K4 AHNAK PIEZO2 NDST1 ATP6V1B1 ZNF211 ARHGAP21 OR2T12 ARB2A VCPKMT ZNF852 PCDHB8 TECPR1 PRDM9 SMAD6 CALN1 QDPR OSBPL7 CR2 CHUK NCAPG2 LTBP2 PLXNA2 CNNM2 TIMP4 OPN1SW C2orf81 SHPRH RASA2 AKAP13 PTPN14 MUC16 SLC5A6 NOTCH3 PLPPR4 CLIC2 DNAAF8 LURAP1L TNXB CTSW PDE6B GTF3C1 PRKCSH PHB2 CMYA5 GOLGA2 CENPB MRPL4 RHOT1 TBX1 DOCK9 NF2 NCOR2 OCIAD1 ABR CAMTA1 SECISBP2L GANC RNF31 PAXIP1 ELF1 DSC1 KNDC1 LAMA2 MAP2K7 APC2 CRK ZNF596 FAM181B SLC4A1 RESP18 ARHGAP4 MAPK14 AP3D1 MEPE COG3 CAMK2B GAS2L1 MUC5B OSR2 ING1 FURIN PHYH RGS12 ADAM8 FAM234A UBR4 AFF1 POLR2B LAMB4 ZNF215 SMARCA4 MYO9B CAMKV WDFY3 GLS ARHGAP17 SHANK3 CTC1 RNF152 GRIN2B ELK4 DOT1L
Column: mmc2.xlsx-S4_De_novo_Variants-Unnamed_13
Caption: indel mutation in each embryo (Figure S1). Genotyping primers and gRNA sequences are in **Table S3**  Document S2. Tables S1–S8

Genes (263): DNAAF8 BFAR ZNF852 AP3D1 DPP10 GRIN2B CCDC50 TOMM40 CHTF8 AMER3 CR2 KCND3 SLC27A5 ZNF596 ARHGAP21 GTF3C1 SHANK3 PLPPR4 PRMT7 POLR2B CFAP206 AMBP CSTF2T RESP18 OSR2 SLC30A4 CFAP418 NCAPG2 GAS2L1 NPHP4 SECISBP2L MAP2K7 HSPG2 TMPRSS3 ZNF609 CAMKV TNXB SETD1A DIP2C LAMA1 PRDM9 OPN1SW OSBPL7 MAPK4 MED13L TRIM27 GLS SUSD3 IRF8 OR52B6 AHNAK USP54 FURIN SIRT6 ERCC1 DOT1L MYCN PRCD APOB CAMK2B SCP2 WDFY3 ARSI CMYA5 HMGCLL1 UBR4 GALK1 PRELP SHPRH PCDHB8 CTC1 TSHR MEPE NOP14 FLII GPHRB ADAM8 ALG10B TAF1B NF2 NDUFS6 ELF1 USP9X HAUS5 MPI SFI1 FABP7 THBD HGSNAT VSIR PPFIA2 ITGB4 OR2T12 ABR KMT2D HRCT1 EIPR1 ING1 OR1Q1 ARHGAP4 PTPRQ DISP1 CACNA2D4 ITSN1 CRK MUC5B DDX11 ST14 HACE1 MRPL4 ARAF LAMB4 MYT1L CELSR2 CD8B TAF4 FAM229B SLC5A6 KRTAP10-11 NOTCH3 GRIP1 ZDHHC8 ZBTB21 FHDC1 INTS11 KDM4B DCLRE1A TBX1 PCNT DMBT1 PLXNA2 ARHGAP17 EME1 SMAD6 LTBP2 CCDC88C CTSW GOLGA2 CPNE6 MTCL1 COMTD1 ADGRA1 PYHIN1 PHYH EEF1A2 BCLAF1 IMPG1 ABRA PDE6B LIMS1 MLIP PRKCSH OCIAD1 PEX2 NCOA2 ARB2A CHUK FBXO10 TLR9 NTMT2 CHMP7 GART SLITRK3 CDK4 AP1G2 CALN1 ADD1 IVD CDK14 RAPGEF3 AFF1 MUC16 FAM234A CLDN10 QDPR GOLGA1 TIMP4 PAWR CHERP RNF152 POLR1A LAMA2 ADGRE5 COG3 KRT83 SLC4A1 ZNF215 FAM181B CLIC2 DNAH1 LRP2 PAXIP1 SHLD2 PHB2 SMARCA4 ABCC3 DGKZ OTOF KNDC1 ADRM1 CNNM2 MAGI3 NEK5 APC2 PYGO1 NDST1 RHOT1 FRS2 RNF31 PTPN14 CUL7 RAB3GAP2 CFAP57 RGS12 HNRNPH2 C1QTNF2 AGBL3 BANF1 NCOR2 TBX19 AKAP13 MYO9B OTUB2 PRCP CAMTA1 TRIP4 VCPKMT AMACR PHACTR2 SLC4A10 TECPR1 CENPB MAML1 DSC1 ZNF211 LURAP1L PPP5C TFEB AOAH DOCK9 GANC ATP6V1B1 RASAL2 RASA2 THOP1 IL32 ERCC2 ITPR1 PIEZO2 MAPK14 CLOCK KIF17 SLFN13 PIPOX EFTUD2 ELK4 TEX35 APBA1 OR5K4 GSE1 SPEG SLC75A1 MANBAL
Column: mmc2.xlsx-S4_De_novo_Variants-Unnamed_14
Caption: indel mutation in each embryo (Figure S1). Genotyping primers and gRNA sequences are in **Table S3**  Document S2. Tables S1–S8

Genes (267): ZNF609 RGS12 CACNA2D4 TUBGCP5 FURIN RAB3GAP2 FHDC1 CMYA5 NOTCH3 CAMK2B GLS CFAP57 OCIAD1 HMGCLL1 AKAP13 CELSR2 ADD1 TLR9 VCPKMT SIRT6 APBA1 NF2 OTOF CTSW GART TIMP4 SLC27A5 ZDHHC8 CUL7 SLC5A6 TNXB PHYH MAML1 NDST1 NPHP4 DCLRE1A ALG10B SLC4A1 PTPRQ SHPRH TAF1B EFTUD2 OR1Q1 LRP2 OPN1SW PRELP CHMP7 TRIM27 ERCC1 ADGRA1 PLXNA2 CD8B FABP7 GOLGA2 SCP2 ITGB4 CPNE6 SMAD6 PRMT7 ADAM8 C1QTNF2 AHNAK HAUS5 RNF152 PRKCSH CAMKV AMACR GRIP1 ZNF211 OTUB2 HRCT1 FAM181B USP9X APOB AP3D1 PRCD GANC CHUK FRS2 DGKZ KRTAP10-11 DDX11 ARHGAP17 GTF2I KMT2D HGSNAT NCAPG2 GSE1 KNDC1 VSIR RASAL2 ZNF215 SHLD2 INTS11 RNF31 PPFIA2 THBD TPTE RASA2 NBPF12 AGBL3 SETD1A ZNF596 MPI MAP2K7 MAPK4 AOAH MYCN PIEZO2 DISP1 AMBP DNAAF8 OR2T12 KRT83 MUC16 CTC1 MYT1L ABCC3 KIF17 ELK4 IVD NDUFS6 PEX2 FAM234A GRIN2B PRCP NOP14 NCOR2 PHACTR2 ELF1 TAF4 MRPL4 THOP1 MEPE OR52B6 PAXIP1 GPHRB CAMTA1 PDE6B PHB2 DIP2C CR2 NEK5 CDK4 MTCL1 GTF3C1 SHANK3 ATP6V1B1 SPEG CLIC2 FAM229B DOCK9 HACE1 TFEB HNRNPH2 IMPG1 CNNM2 DPP10 OSBPL7 ITPR1 CLDN10 OR5K4 ITSN1 PRDM9 SLC30A4 RHOT1 LIMS1 MAGI3 MUC5B ZNF852 TBX19 DMBT1 COMTD1 ADRM1 IRF8 QDPR NTMT2 DSC1 ARB2A CRK LAMA1 KDM4B DOT1L CHERP RESP18 TEX35 HSPG2 ZBTB21 FLII C2orf81 EEF1A2 TMPRSS3 AFF1 SLFN13 NCOA2 MED13L OSR2 AMER3 ARSI IL32 ST14 POLR1A CFAP206 UBR4 PCNT ERCC2 TOMM40 PYGO1 COG3 LAMA2 PTPN14 APC2 EIPR1 SECISBP2L GOLGA1 AP1G2 ARAF ADGRE5 POLR2B MLIP MYO9B MAPK14 ARHGAP21 PIPOX LTBP2 KCND3 GALK1 BFAR TECPR1 USP54 BANF1 PLPPR4 LAMB4 TRIP4 CCDC50 SUSD3 RAPGEF3 SLC4A10 SFI1 CENPB ING1 CALN1 TSHR CLOCK WDFY3 CSTF2T GAS2L1 CFAP418 BCLAF1 DNAH1 LURAP1L ABR CDK14 SLC75A1 EME1 PPP5C MANBAL PYHIN1 ABRA PAWR TBX1 ARHGAP4 SLITRK3 SMARCA4 CCDC88C PCDHB8 FBXO10
Column: mmc2.xlsx-S4_De_novo_Variants-Unnamed_15
Caption: indel mutation in each embryo (Figure S1). Genotyping primers and gRNA sequences are in **Table S3**  Document S2. Tables S1–S8

Genes (82): GALK1 GRIP1 ITSN1 SHPRH MAGI3 AMBP USP9X ARHGAP17 CLDN10 DCLRE1A OTOF PCNT AKAP13 TMPRSS3 OR5K4 PRKCSH KIF17 MYO9B AP1G2 PEX2 IL32 ARB2A OPN1SW AMER3 FBXO10 RAPGEF3 LURAP1L SPEG MANBAL GLS CAMK2B EEF1A2 PDE6B SLC5A6 TECPR1 TLR9 EFTUD2 IVD LAMA1 DISP1 PPFIA2 ZNF596 RASA2 ADD1 ARHGAP21 GTF2I PLXNA2 ERCC1 RAB3GAP2 PIPOX PRMT7 AGBL3 GSE1 VCPKMT SLITRK3 AMACR APBA1 ABRA OSBPL7 KRT83 NTMT2 PTPN14 HACE1 MED13L SCP2 ARSI ADRM1 SMAD6 GTF3C1 PHB2 CALN1 DMBT1 RASAL2 APC2 CHERP PRCD ATP6V1B1 MAPK14 ITPR1 MYCN TRIM27 POLR2B
Column: mmc2.xlsx-S6_ACMG_classification-Supplementary_Table_6_ACMG_classification_of_pathogenicity_of_de_novo_protein_coding_variants
Caption: indel mutation in each embryo (Figure S1). Genotyping primers and gRNA sequences are in **Table S3**  Document S2. Tables S1–S8

Paper: PMC9065433
